Paper: PMC9008048 (part 1 of 5)
Gene lists read by software from the paper's tables and supplementary files (Rummagene). Names were converted to human gene symbols, whatever the organism studied; row order is not kept.

Column: 41467_2022_29516_MOESM11_ESM.xlsx-Sheet1-Bulk_RNAseq_DC_and_MMAC_Tumor_DC_and_MMAC_subsets_signatures
Caption: in vitro (Fig. 2, Fig. 3A top) defined the 17-gene Secretory signature (Supplementary Fig. **8**)  Supplementary Data 8
Genes (96): ACE, ACP5, ADGRE1, ALDH1A1, APOBEC3A, APOC1, APOE, AQP9, ARHGEF10L, ASAH1, ASGR1, C2, CA12, CATIP, CCL13, CCL18, CCL2, CCL23, CCL7, CCL8, CD163L1, CD300E, CD44, CD68, CDA, CHIT1, CKAP4, CLIP4, CMKLR1, COLEC12, CR1, CR1L, CRYBB1, CTSB, CTSS, CYP27A1, DMP1, DNAAF1, DOK3, EHD1, EPHX1, FAM110B, FCAR, FCN1, FCN2, FFAR2, FOLR2, FPR2, FUCA1, GAL3ST4, GFRA2, GIMAP5, HGF, HK3, HPSE, IGSF21, KAZN, LILRB5, LRP1, LTBP2, MAP3K7CL, MCEMP1, ME1, MS4A4A, MT1G, MYO7A, NME1-NME2, NR1H3, OLFML2B, OR52K2, OSGIN1, PAX8, PFKFB4, PLA2G7, PLBD1, PLD3, POMZP3, PPARG, PSAP, RNF13, SASH1, SERPINB2, SLC19A1, SLC25A37, SLC38A6, SLC7A8, SMPDL3A, TARP, TBC1D2, TMEM37, TMIGD3, TMT1B, TNFAIP6, TNNT1, TNS1, ZP3

Column: 41467_2022_29516_MOESM11_ESM.xlsx-Sheet1-Unnamed_4
Caption: in vitro (Fig. 2, Fig. 3A top) defined the 17-gene Secretory signature (Supplementary Fig. **8**)  Supplementary Data 8
Genes (13): ARHGDIB, BHLHE41, CDC20, HJURP, HMGN2, MKX, PGA3, PGA4, PGA5, PSMC4, TMEM121B, TTK, UNC5B

Column: 41467_2022_29516_MOESM11_ESM.xlsx-Sheet1-Unnamed_8
Caption: in vitro (Fig. 2, Fig. 3A top) defined the 17-gene Secretory signature (Supplementary Fig. **8**)  Supplementary Data 8
Genes (39): ACTA1, ANKRD33B, ANKRD55, AOC1, BCL2L14, BCL3, BICDL1, BIRC3, CAMK1D, CCL17, CCL19, CCR7, CD200, CD83, CDH17, CRIP1, DAPP1, FNBP1, FSCN1, IL22RA2, LAMP3, LY75, MACROH2A2, MAP3K13, MARCKSL1, NCCRP1, PVR, RAB9A, RPL8, SLC16A9, SLCO5A1, STK4, TBC1D4, TES, TMEM150C, TNFRSF11B, TREML1, TVP23A, YWHAQ

Column: 41467_2022_29516_MOESM11_ESM.xlsx-Sheet1-Unnamed_12
Caption: in vitro (Fig. 2, Fig. 3A top) defined the 17-gene Secretory signature (Supplementary Fig. **8**)  Supplementary Data 8
Genes (311): ABCD2, ABHD15, ACTR3B, AEBP1, AHI1, AHNAK2, AJAP1, AKR1C3, ANAPC16, ANKRD36B, ANKRD52, APOBEC3D, APP, AQP1, ARL5C, ASPNAT, ATOSA, ATP1A3, ATRX, AZIN2, BAHCC1, BCL11A, BCL6B, BEND6, BLNK, BSPRY, C12orf75, C4BPB, C7, CALD1, CAPN15, CARD11, CARMIL2, CAV2, CCDC102B, CCDC146, CCDC183, CCDC186, CCDC3, CCDC50, CCDC69, CCDC88C, CCNB1IP1, CD2AP, CD34, CDHR5, CDYL, CEP112, CEP126, CFAP119, CIB2, CLEC14A, CLEC4C, CLIC3, CNP, CNR2, CNTNAP1, COBL, COBLL1, COL24A1, COL4A1, COPB1, CPLX1, CRIM1, CRYM, CUBN, CUX2, CXCR3, CXXC5, CYB561A3, CYP46A1, CYYR1, DAAM1, DERL3, DIPK1B, DMBX1, DMD, DNAAF8, DPP4, DPPA4, DRD4, DTX4, E2F5, ENAM, EPHA2, EPHA4, EPHB1, ERICH6, ERLN, ERN1, FAM169A, FAM221B, FAM81A, FCHSD2, FCRLA, FHIP1A, FLNB, FZD3, GAB1, GAPT, GLG1, GLT1D1, GNA11, GPM6B, GSDMB, GUCY2D, GZMB, GZMH, HERPUD1, HIGD1A, HMHB1, HNRNPA1L2, HSP90B1, HSPG2, IDH3A, IFNLR1, IFT56, IGFBP5, IL33, IL3RA, INPP4A, INSYN2A, IRAG2, IRF2BP2, IRF4, IRF7, IRF8, ISG20, ITIH5, ITM2C, JCHAIN, KANK1, KCNA5, KCNH8, KCNK10, KCTD19, KHDRBS2, KIRREL3, KLRF2, L3MBTL3, LAMP5, LDLRAD4, LILRA4, LRCOL1, LRRC36, LTK, MAP1A, MAP2K6, MAP4K1, MAP9, MCC, MDFIC, MDN1, MICU2, MMP23B, MMRN1, MROH8, MTMR1, MYB, MYBL2, MYO7B, MZB1, NBPF10, NCLN, NCMAP, NCR2, NECAB1, NECTIN1, NEK8, NGLY1, NIBAN3, NLRP7, NME8, NOTCH3, NOTCH4, NREP, OCIAD2, ODC1, OFD1, OGT, P2RX1, P2RX2, PACSIN1, PAFAH2, PAXX, PCDH9, PDCD4, PDZRN3, PFKFB2, PHC3, PHEX, PIM2, PIP4P1, PLAC8, PLCB4, PLD4, PLEKHG4B, PLP2, PLVAP, PLXNA4, PNOC, PODXL, POLB, PPM1J, PPP1R14B, PROC, PTCRA, PTGDS, PTPRCAP, PTPRS, RAB11FIP1, RAB15, RAB40B, RABGAP1L, RAMP3, RANBP2, RASD1, RASGRP2, RBMS3, RBPMS, RCN2, RET, RHEX, RPS6KA4, RUBCNL, RUNX2, RYR3, SAMD5, SBF1, SCAMP5, SCARA5, SCN3A, SCN9A, SCT, SEC61A2, SEC61B, SEL1L3, SELL, SELPLG, SENP2, SERPINF1, SGCB, SH2D3C, SHANK3, SHD, SHROOM3, SHROOM4, SIDT1, SIGLEC6, SIGLECL1, SIRPG, SIT1, SLA2, SLAIN1, SLC12A3, SLC15A4, SLC44A2, SLC7A5, SMC6, SMIM14, SMIM5, SMPD3, SNURF, SOX18, SOX4, SPCS1, SPN, SPNS3, SRP14, ST3GAL4, ST6GALNAC4, STAP1, STRBP, SUSD1, SYCP2L, TARBP1, TCF4, TCL1A, TDRD1, TEK, TEX2, TLR9, TMEM132B, TMEM25, TNNI2, TNRC6B, TOX2, TP53I11, TPM2, TRAF4, TRO, TSPAN1, TSPAN13, TTC24, TTC39A, TTC39C, TUT4, UBE2D2, UGCG, UNC93B1, USP24, VASH2, VEGFB, VWA1, WDR49, WDR64, WNT10A, YPEL1, ZDHHC17, ZFAT, ZNF556

Column: 41467_2022_29516_MOESM7_ESM.xlsx-Sheet1-List_of_148_genes_used_for_supervised_analysis_of_checkpoints_and_maturation_markers
Caption: 882 differentially expressed genes (DEG): 639 genes increased in tumor cDC2 (HNSCC-DC signature), and 2**4**  Supplementary Data 4
Genes (141): ANXA1, ARG1, ARG2, BTLA, CCR7, CD101, CD109, CD200, CD209, CD226, CD274, CD276, CD28, CD300A, CD300C, CD300E, CD300LB, CD300LD, CD300LF, CD300LG, CD33, CD40, CD44, CD47, CD48, CD5, CD53, CD58, CD59, CD5L, CD6, CD63, CD7, CD70, CD80, CD81, CD82, CD83, CD84, CD86, CD8A, CD8B, CD9, CD96, CTLA4, DLL4, ENTPD1, EZH2, HAVCR2, HHLA2, HLA-DRA, HLA-DRB1, HLA-DRB3, HLA-DRB4, HLA-DRB5, HMGB1, HMGB2, ICAM1, ICAM2, ICAM3, ICOS, ICOSLG, IDO1, IDO2, ITGA4, ITGAL, ITGB1, ITGB2, JAG1, JAG2, KIR2DL1, KIR2DL2, KIR2DL3, KIR2DL5A, KIR2DL5B, KIR2DS1, KIR3DL1, KIR3DL2, KIR3DS1, KIT, LAIR1, LAIR2, LGALS1, LGALS3, LGALS9, LILRB2, LILRB4, LY9, MARCO, MICA, MICB, NECTIN2, NECTIN3, NT5E, PDCD1, PDCD1LG2, PTGS1, PTGS2, PVR, PVRIG, SEMA4D, SIRPA, SLAMF1, SLAMF6, STING1, TAP1, TAP2, TIMD4, TNFRSF10A, TNFRSF10B, TNFRSF10C, TNFRSF10D, TNFRSF11A, TNFRSF11B, TNFRSF12A, TNFRSF13B, TNFRSF13C, TNFRSF14, TNFRSF17, TNFRSF18, TNFRSF1A, TNFRSF1B, TNFRSF21, TNFRSF25, TNFRSF4, TNFRSF6B, TNFRSF8, TNFRSF9, TNFSF10, TNFSF11, TNFSF12, TNFSF13, TNFSF13B, TNFSF14, TNFSF15, TNFSF18, TNFSF4, TNFSF8, TNFSF9, VSIR, VTCN1

Column: 41467_2022_29516_MOESM23_ESM.xlsx-Sheet1-ScRNAseq_Merged_DC_Datasets_DEG_per_cluster_filtered_L2FC_1_and_padj_0_05
Caption: (Fig. 8A) that were annotated according to their DEG (Supplementary Fig. 15–16; Supplementary Data 19–**20**)  Supplementary Data 20
Genes (22): ARHGDIB, CAST, CCNL1, CD1C, CD52, CEBPB, CHMP1B, CLEC10A, DUSP1, HMGN1, LDHA, MPEG1, PTGER4, RNASE6, RPL3, RPS18, RPS9, SH3BP5, SSBP1, TNFAIP3, TSEN34, YWHAB

Column: 41467_2022_29516_MOESM23_ESM.xlsx-Sheet1-Unnamed_1
Caption: (Fig. 8A) that were annotated according to their DEG (Supplementary Fig. 15–16; Supplementary Data 19–**20**)  Supplementary Data 20
Genes (358): ABL2, ACP5, ACSL1, ACTR2, ACTR3, ADAM19, ADAP2, ADGRE2, AHCYL1, AKAP13, ALCAM, ALOX5, ALOX5AP, ANKRD12, ANXA2, ANXA5, AREG, ARGLU1, ARHGDIB, ARL4C, ARPC2, ASAH1, ATF3, ATP1B3, ATP2A2, ATP5MC3, ATP5MG, ATP6AP1, ATP6AP2, ATP6V1B2, ATP6V1G1, AVPI1, AXL, B2M, B4GALT1, BCL3, BID, BRI3, BRK1, BTG1, BTG2, C1QA, C1QB, C1QC, CACUL1, CALHM6, CALM2, CALM3, CALR, CANX, CAP1, CAPZA1, CCND2, CCNI, CD1A, CD4, CD53, CD63, CD74, CD83, CD86, CEBPD, CFLAR, CIRBP, CLEC5A, CLK1, CMIP, CMTM6, CNN2, CORO1C, COXFA4L3, CREM, CS, CSF1R, CSRNP1, CSTB, CTNND1, CTSA, CTSB, CTSC, CTSD, CTSH, CXCL16, CXCR4, DAZAP2, DDX21, DDX3X, DDX46, DDX5, DEK, DNAJB1, DUSP2, EEF2, EIF1, EIF4A1, EIF4G2, ENG, ENO1, EREG, ERO1A, ETF1, ETS2, ETV3, FAM120A, FCER1A, FCER1G, FCGR2A, FCGR2B, FCGR3A, FGL2, FKBP5, FNIP2, FOS, FOSB, FOSL2, FPR3, FTL, GABARAPL1, GADD45B, GALM, GAPDH, GDI2, GK, GLUD1, GLUL, GM2A, GNA13, GNAI2, GNAQ, GNAS, GNB1, GNG10, GPAT3, GPR183, GPX1, GPX4, GRB2, GRINA, GRK2, GRN, GSN, GSTK1, GTF2B, H3-3B, HAVCR2, HBEGF, HCK, HCLS1, HDGF, HERPUD1, HEXB, HIC1, HIF1A, HNRNPA0, HNRNPF, HSP90AA1, HSP90AB1, IER2, IER5, IL1B, IL1RN, IL7R, INSIG1, IRF2BP2, ITGAX, ITGB1, ITGB2, ITM2B, IVNS1ABP, JAML, JMJD6, JPT1, JUN, JUNB, JUND, KCNK6, KDM6B, KLF4, KPNB1, LAIR1, LAMP1, LAPTM5, LCP1, LCP2, LGALS1, LGALS2, LGALS3, LGALS3BP, LIMS1, LITAF, LST1, LY6E, LYZ, MAFF, MAP3K2, MAPRE1, MCL1, METAP2, METRNL, MFSD1, MGAT1, MIDN, MMP14, MOB1A, MOB3B, MRC1, MS4A6A, MS4A7, MSN, MXD1, MYD88, NAMPT, NCF2, NCKAP1L, NCOA4, NCOR2, NDRG2, NFE2L2, NFKB1, NFKBIA, NINJ1, NME2, NOP10, NPC2, NR4A1, NR4A2, NR4A3, NUDT3, OGFRL1, OLR1, OSM, OSTC, PABPC4, PAFAH1B2, PAK1, PDE4A, PDXK, PEA15, PFKFB3, PFN1, PGD, PGK1, PHB2, PKM, PLAUR, PLEKHB2, PLIN2, PLXDC2, PPIA, PPP1CB, PRMT9, PSAP, PSMA7, PSME2, PTAFR, PTP4A1, PTPN2, PTPRE, PTTG1IP, PXDC1, QKI, RAB11FIP1, RAB21, RALA, RAN, RANBP2, RAP1A, RAPGEF1, RBPJ, RCC2, RGCC, RGS2, RHOA, RHOQ, RNASEK, RNASET2, RNF144B, RNF149, RNF181, RPL10, RPL14, RPL24, RPL28, RPS16, RPS17, RPS19, RPS28, RPS4X, RUNX3, S100A11, S100A9, S100B, SAT1, SATB1, SELENOK, SELENOT, SEPTIN6, SERPINB6, SGK1, SH3BGRL3, SIGLEC10, SIRPA, SKAP2, SKIL, SLC15A3, SLC16A10, SLC16A3, SLC2A14, SLC2A3, SLC31A1, SLC43A2, SLCO2B1, SOCS3, SOD2, SORL1, SORT1, SPAG7, SPN, SQSTM1, SRGN, SRSF11, ST14, STIP1, TACC2, TAMALIN, TAOK3, TENT4B, TFRC, TGIF1, THEMIS2, TIMP2, TIPARP, TMBIM6, TMEM176A, TMEM176B, TMSB10, TNFRSF1B, TNFSF13, TNFSF13B, TNIP1, TPM4, TPT1, TRA2B, TYROBP, UBA1, UBA52, UBL3, UPP1, USF2, USP36, VEGFA, VIM, WSB1, YPEL5, YWHAH, ZC3H12A, ZFAND5, ZFP36

Column: 41467_2022_29516_MOESM23_ESM.xlsx-Sheet1-Unnamed_2
Caption: (Fig. 8A) that were annotated according to their DEG (Supplementary Fig. 15–16; Supplementary Data 19–**20**)  Supplementary Data 20
Genes (231): ABRACL, ADD3, ADI1, AGTRAP, AHNAK, AIF1, ANXA1, AP1S2, APLP2, APOBEC3C, ARHGAP30, ARPC1B, ARPC3, ARPC4, ARRB2, ATP5F1E, ATP5MC2, ATP5MK, ATP6AP2, ATP6V0D1, ATP6V1A, AUP1, BAG1, BNIP3L, BTF3, BTK, C1orf162, CACNA2D3, CAPNS1, CAPZA2, CASP1, CCDC57, CCDC85B, CCND3, CD300E, CD302, CD36, CD37, CD48, CFP, CHCHD2, CHP1, CLEC12A, CNOT7, CNPY3, COMMD6, CORO1A, COTL1, COX4I1, COX5A, CSF3R, CSK, CTSS, DENND10, DRAP1, EEF1A1, EEF1D, EEF2, EFHD2, EID1, EIF3E, EIF3K, EIF3L, EIF4B, FAU, FCN1, FGR, FKBP1A, FXYD5, GGNBP2, GMFG, GRB2, GSTP1, H3-3A, HADHB, HCLS1, HINT1, HNRNPA1, HNRNPD, IFITM2, IL17RA, IMP4, IQGAP1, KCNK6, KCTD12, KLF2, LGALS8, LMAN2, LRP1, LTAP1, MACROH2A1, MARCHF1, MAT2A, MDM4, MED28, MNDA, MS4A6A, MTPN, NACA, NAIP, NBEAL1, OAZ1, PABPC1, PABPC4, PABPN1, PARK7, PDCD6, PECAM1, PLEKHO1, PNISR, POU2F2, PRELID1, PRKCB, PRKDC, PSMB8, PSMD4, PTDSS1, PTEN, PTK2B, PTP4A2, PTPRC, RAB2A, RAC2, RBMS1, RNF130, RNH1, RPL10A, RPL11, RPL13, RPL13A, RPL15, RPL17, RPL18, RPL18A, RPL19, RPL21, RPL22, RPL23, RPL23A, RPL26, RPL27, RPL27A, RPL29, RPL3, RPL30, RPL31, RPL32, RPL34, RPL35, RPL35A, RPL36, RPL36A, RPL36AL, RPL37, RPL37A, RPL38, RPL39, RPL4, RPL41, RPL5, RPL6, RPL7, RPL7A, RPL8, RPL9, RPLP1, RPLP2, RPS10, RPS12, RPS13, RPS14, RPS15, RPS15A, RPS2, RPS20, RPS21, RPS23, RPS24, RPS25, RPS27, RPS27A, RPS29, RPS3, RPS3A, RPS4Y1, RPS5, RPS6, RPS7, RPS8, RPS9, RPSA, RSL1D1, RTN1, RXRA, S100A10, S100A4, S100A6, S100A8, S100A9, SAMHD1, SELL, SERF2, SET, SF3B5, SH3BGRL3, SLC25A3, SLC25A6, SLC66A3, SNU13, STAG2, STK17B, TATDN1, TBCA, TGOLN2, TKT, TLN1, TMA7, TOMM7, TPP1, TRIM56, TXNIP, TYMP, UBE2L6, UQCRB, VCAN, VMP1, YBX1, YIPF4, YPEL3, ZNF106, ZNF90

Column: 41467_2022_29516_MOESM23_ESM.xlsx-Sheet1-Unnamed_3
Caption: (Fig. 8A) that were annotated according to their DEG (Supplementary Fig. 15–16; Supplementary Data 19–**20**)  Supplementary Data 20
Genes (10): BCAP31, CSRNP1, EIF2S2, EMC3, EVI2B, FAM177A1, PTP4A1, RPN1, SYAP1, VAPA

Column: 41467_2022_29516_MOESM23_ESM.xlsx-Sheet1-Unnamed_4
Caption: (Fig. 8A) that were annotated according to their DEG (Supplementary Fig. 15–16; Supplementary Data 19–**20**)  Supplementary Data 20
Genes (61): ACOT13, ACTB, ACTG1, ANXA6, ARRB2, BIRC3, BTG1, CCL19, CCL22, CCR7, CD274, CD40, CDKN1A, CERS6, CSF2RA, CSTA, CXCL9, CYRIA, DUSP5, EBI3, FNBP1, FSCN1, GBP1, GPR157, GRAMD1A, GRSF1, HSPB1, ID2, IL32, KIF2A, KLF6, LAD1, LAMP3, LY75, MALT1, MARCKS, MARCKSL1, MGLL, N4BP2L1, NCCRP1, NUB1, PLAAT3, PNRC1, POGLUT1, PTK2B, RAB8B, RAB9A, RAP1B, RPL10, RPS27L, SDC4, SLC44A1, SQSTM1, STARD7, TNFAIP2, TUBA1C, TUBB, TXN, UBB, VDAC2, VOPP1

Column: 41467_2022_29516_MOESM23_ESM.xlsx-Sheet1-Unnamed_5
Caption: (Fig. 8A) that were annotated according to their DEG (Supplementary Fig. 15–16; Supplementary Data 19–**20**)  Supplementary Data 20
Genes (55): ASAP1, ATP1A1, ATP5F1E, BCL6, C1orf54, CADM1, CCND1, CD48, CD55, CDK2AP1, CDV3, CFL1, CLEC9A, CPNE3, CPVL, CRELD2, CST3, CYB5R3, DIPK2A, DUSP4, EEF1B2, EIF3M, ELOVL5, FNBP1, ID2, IDO1, IRF8, LASP1, LPP, LRRK2, MEF2C, MYL12A, NAP1L1, NCKAP1L, NET1, OAZ2, PDE4B, PFKFB3, PNMA1, PRMT2, PSMB4, RAB7B, RGS10, RPL18A, SERPINB1, SERPINB9, SHTN1, SLC25A3, SNX3, SSRP1, ST3GAL5, TACSTD2, TMSB4X, VDR, WARS1

Column: 41467_2022_29516_MOESM23_ESM.xlsx-Sheet1-Unnamed_7
Caption: (Fig. 8A) that were annotated according to their DEG (Supplementary Fig. 15–16; Supplementary Data 19–**20**)  Supplementary Data 20
Genes (48): ABCA6, ADIRF, ANXA4, AP2A2, ATP6V0C, BLVRA, BLVRB, CCL13, CCR1, CD209, CD68, CFD, CLTC, CRIP1, DAB2, EMB, EMP1, FOLR2, GABARAP, GAS6, GGTA1, HNMT, HPGDS, IFI16, LILRB5, LTC4S, LY96, LYVE1, MAF, MARCO, MS4A4A, MSR1, NRP1, P2RY14, PET100, PLD3, POLR2L, RGL1, SCN9A, SELENOP, SLC40A1, SNX2, SNX6, STAB1, TGFBI, TOMM6, TRAPPC5, TSPAN4

Column: 41467_2022_29516_MOESM23_ESM.xlsx-Sheet1-Unnamed_8
Caption: (Fig. 8A) that were annotated according to their DEG (Supplementary Fig. 15–16; Supplementary Data 19–**20**)  Supplementary Data 20
Genes (32): ATF5, ATP13A3, CCL4, CD1B, CD40, CHD4, CTSZ, CXCL10, EPB41L3, ETV3, FABP5, FOXN3, G0S2, IER3, IL1RN, IL2RG, IL4I1, ISG15, LGMN, LILRB4, NINJ1, PCBP1, PKIB, PTPN1, PTTG1IP, RAB21, RALA, RNF145, SAMSN1, SARAF, SKIL, VMO1

Column: 41467_2022_29516_MOESM23_ESM.xlsx-Sheet1-Unnamed_9
Caption: (Fig. 8A) that were annotated according to their DEG (Supplementary Fig. 15–16; Supplementary Data 19–**20**)  Supplementary Data 20
Genes (88): ANP32B, ARL6IP1, ASF1B, ATG3, ATP5MC3, BIRC5, CANX, CCNB1, CDK1, CENPF, CIAO2A, CKS1B, CLEC7A, COX17, COX8A, CYB5B, CYBB, DDX24, DHFR, DNAJA1, DYNLL1, EIF2S2, EIF5B, ERP29, EZR, GDI2, H2AZ1, H2AZ2, H4C3, HMGB1, HMGB2, HMGN2, HNRNPA3, HNRNPC, HNRNPDL, ITGB1, ITGB7, MCM6, MCM7, MKI67, MORF4L1, MRPL18, MTDH, MTHFD1, MTHFD2, MYH9, NASP, NCOR2, NUCLEOLIN, NUDT21, PARP1, PARP9, PCLAF, PGK1, PIGX, PLAC8, PPT1, PSME3IP1, PTGES3, PTMA, RAD21, RANBP1, RBBP4, RBM8A, RPA1, RPN2, RRM1, RRM2, SFPQ, SIVA1, SMC4, STMN1, SUMO3, TAP2, TERF2IP, TK1, TOP2A, TSR3, TUBA1B, TUBB4B, TXNL4A, TYMS, U2AF2, UBE2C, WDFY4, WDR1, XRCC5, YWHAQ

Column: 41467_2022_29516_MOESM23_ESM.xlsx-Sheet1-Unnamed_10
Caption: (Fig. 8A) that were annotated according to their DEG (Supplementary Fig. 15–16; Supplementary Data 19–**20**)  Supplementary Data 20
Genes (43): AP3D1, ARF6, ATP5PF, CCL5, CD2, CD3D, CD3E, CD7, CLK1, COX6C, CTSC, DARS1, FYN, GADD45A, GNLY, GZMA, HNRNPA1, HSPA8, IL32, IRF1, LPXN, MIF, MYL6, NCOR2, NFKB1, NKG7, NPM1, NRDC, P4HB, PARK7, PHLDA1, PIK3IP1, PIM3, RNF126, SEC31A, SERBP1, STAT1, TAP1, TFRC, TNFRSF18, TNFRSF4, TNFRSF9, ZFP36L2

Column: 41467_2022_29516_MOESM23_ESM.xlsx-Sheet1-Unnamed_11
Caption: (Fig. 8A) that were annotated according to their DEG (Supplementary Fig. 15–16; Supplementary Data 19–**20**)  Supplementary Data 20
Genes (22): ACOT7, AXL, B3GNT5, C12orf75, CHST11, EZR, GZMB, IRF4, IRF7, LILRA4, OPN3, PPP1R14A, PTGDS, SEC14L1, SEPTIN6, SEPTIN9, SERPINF1, SLC16A3, SLC1A4, SMCHD1, SPIB, TCF4

Column: 41467_2022_29516_MOESM23_ESM.xlsx-Sheet1-Unnamed_12
Caption: (Fig. 8A) that were annotated according to their DEG (Supplementary Fig. 15–16; Supplementary Data 19–**20**)  Supplementary Data 20
Genes (75): AGR3, ANAPC16, ANXA7, BCAM, BEX1, C6orf141, CA12, CCL27, CCN1, CCND1, CD24, CHCHD1, CITED2, CLDN3, CLDN4, CLDN7, CLU, CPE, CRABP2, CXADR, DMKN, DSC3, DSP, DSTN, ELF3, EMP2, FXYD3, GATA3, GSTM3, H2AJ, IGFBP2, ISOC1, KAT6B, KRT14, KRT18, KRT19, KRT5, KRT8, LGALS7B, LY6D, MAGED2, MDK, MGP, MGST1, MLPH, MPC2, MT1X, MUCL1, MYC, NFIB, NUPR1, OCIAD2, PERP, PHGR1, RASD1, RHOBTB3, RND1, S100A14, S100A16, S100A2, S100P, SDF2, SELENOP, SFN, SLC39A6, TFAP2A, TFF1, TFF3, TFPI, TIMP3, TM4SF1, TMEM64, TRAF4, TSC22D1, ZNF503

Column: 41467_2022_29516_MOESM10_ESM.xlsx-Sheet1-List_of_100_genes_used_for_supervised_analysis_of_the_NFkB_pathway
Caption: for this experiment, inflamed tumors highly infiltrated by DC were necessarily selected (Supplementary Fig. **7**)  Supplementary Data 7
Genes (100): ATM, BCL10, BCL2, BCL2A1, BCL2L1, BIRC2, BIRC3, BLNK, BTK, CARD10, CARD11, CARD14, CCL13, CCL19, CCL21, CCL4, CCL4L1, CCL4L2, CD14, CD40, CD40LG, CFLAR, CHUK, CSNK2A1, CSNK2A2, CSNK2A3, CSNK2B, CXCL12, CXCL2, CXCL8, CYLD, EDA, EDA2R, EDAR, EDARADD, ERC1, GADD45B, ICAM1, IGH, IKBKB, IKBKG, IL1B, IL1R1, IRAK1, IRAK4, LAT, LBP, LCK, LTA, LTB, LTBR, LY96, LYN, MALT1, MAP3K14, MAP3K7, MYD88, NFKB1, NFKB2, NFKBIA, PARP1, PIAS4, PIDD1, PLAU, PLCG1, PLCG2, PRKCB, PRKCQ, PTGS2, RELA, RELB, RIGI, RIPK1, SYK, TAB1, TAB2, TAB3, TICAM1, TICAM2, TIRAP, TLR4, TNF, TNFAIP3, TNFRSF11A, TNFRSF13C, TNFRSF1A, TNFSF11, TNFSF13B, TNFSF14, TRADD, TRAF1, TRAF2, TRAF3, TRAF5, TRAF6, TRIM25, UBE2I, VCAM1, XIAP, ZAP70

Column: 41467_2022_29516_MOESM15_ESM.xlsx-Sheet1-List_of_119_genes_used_for_supervised_analysis_of_Innate_Receptors
Caption: and cDC2 (Supplementary Fig. 13A, B). Among the other cytokines of the Secretory phenotype, IL**12**  Supplementary Data 12
Genes (112): ADGRE5, AGER, AIM2, ASGR1, ASGR2, CD163, CD163L1, CD164, CD180, CD207, CD209, CD302, CD36, CD68, CD69, CD72, CD79A, CD79B, CGAS, CIITA, CLEC10A, CLEC11A, CLEC12A, CLEC12B, CLEC14A, CLEC16A, CLEC17A, CLEC18B, CLEC18C, CLEC1A, CLEC1B, CLEC2A, CLEC2B, CLEC2D, CLEC2L, CLEC3A, CLEC3B, CLEC4A, CLEC4C, CLEC4D, CLEC4E, CLEC4F, CLEC4G, CLEC4M, CLEC5A, CLEC6A, CLEC7A, CLEC9A, COLEC12, DHX58, IFIH1, KLRB1, LY75, MARCO, MBL2, MRC1, MRC2, MSR1, NAIP, NLRC3, NLRC4, NLRC5, NLRP1, NLRP10, NLRP11, NLRP12, NLRP13, NLRP14, NLRP2, NLRP3, NLRP4, NLRP5, NLRP6, NLRP7, NLRP8, NLRP9, NLRX1, NOD1, NOD2, OLR1, P2RX1, P2RX2, P2RX3, P2RX4, P2RX5, P2RX6, P2RX7, RIGI, SCARA3, SCARA5, SCARB1, SCARB2, SCARF1, SCARF2, SSC4D, SSC5D, STAB1, STAB2, STING1, TLR1, TLR10, TLR2, TLR3, TLR4, TLR5, TLR6, TLR7, TLR8, TLR9, TREM1, TREML1, ZBP1

Column: 41467_2022_29516_MOESM8_ESM.xlsx-Sheet1-List_of_117_genes_used_for_supervised_analysis_of_cytokines
Caption: signatures with the HNSCC-cDC2 signature: already, among the 639 genes upregulated during tumor-induced maturation, 13**5**  Supplementary Data 5
Genes (112): AMH, BMP10, BMP15, BMP2, BMP4, BMP6, BMP7, CD27, CD40LG, CD74, CLCF1, CNTF, CSF1, CSF2, CSF3, CXCL8, EBI3, EDA, EPO, FASLG, FLT3LG, GDF1, GDF10, GDF11, GDF2, GDF3, GDF5, GDF9, GH1, GHR, IFNA1, IFNA10, IFNA13, IFNA14, IFNA16, IFNA17, IFNA2, IFNA21, IFNA4, IFNA5, IFNA6, IFNA7, IFNA8, IFNB1, IFNG, IFNL1, IFNL2, IFNL3, IFNW1, IL10, IL11, IL12A, IL12B, IL13, IL15, IL16, IL17A, IL17B, IL17C, IL17D, IL17F, IL18, IL19, IL1A, IL1B, IL1RN, IL2, IL20, IL21, IL22, IL23A, IL24, IL25, IL26, IL27, IL3, IL31, IL31RA, IL32, IL33, IL34, IL36A, IL36B, IL36RN, IL37, IL38, IL4, IL5, IL6, IL7, IL9, INHBA, INHBB, LEP, LIF, LTA, LTB, MIF, MSTN, NODAL, OSM, PDGFA, PDGFB, PDGFC, PRL, TGFA, TGFB1, TGFB2, TGFB3, THPO, TNF, TSLP

Column: 41467_2022_29516_MOESM9_ESM.xlsx-Sheet1-List_of_52_genes_used_for_supervised_analysis_of_chemokines
Caption: DC were necessarily selected (Supplementary Fig. 7). We identified 882 differentially expressed genes (DEG): **6**  Supplementary Data 6
Genes (49): CCL1, CCL11, CCL13, CCL14, CCL15, CCL16, CCL17, CCL18, CCL19, CCL2, CCL20, CCL21, CCL22, CCL23, CCL24, CCL25, CCL26, CCL27, CCL28, CCL3, CCL3L1, CCL3L3, CCL4, CCL4L1, CCL4L2, CCL5, CCL7, CCL8, CHI3L1, CHI3L2, CX3CL1, CXCL1, CXCL10, CXCL11, CXCL12, CXCL13, CXCL14, CXCL16, CXCL17, CXCL2, CXCL3, CXCL5, CXCL6, CXCL8, CXCL9, PF4, PPBP, XCL1, XCL2
